Gene lists read by software from the paper's tables and supplementary files (Rummagene). Names were converted to human gene symbols, whatever the organism studied; row order is not kept.

Genes (5): ABCG5, ABCG8, APOC3, FABP2, RBP2
Column: 40104_2024_1072_MOESM1_ESM.docx-3-Gene_symbol

Genes (415): A1CF, A2ML1, ABCA10, ABCA4, ABCD4, ABCG5, ABCG8, ABHD6, ACAT2, ACSM5, ACSS3, ACTC1, ACTN2, ADA, ADAM20, ADARB1, ADGRF1, ADM2, ADRB1, AFMID, AHNAK2, AKR1D1, ALDH18A1, AMBP, AMN, ANKRD33, ANKRD66, ANXA13, ANXA9, APOBEC1, APOC3, AQP5, ASB2, ASTN2, ATG10, ATP5MK, ATP7A, ATP7B, ATP8B3, ATRX, AXDND1, B3GNT5, BAIAP2L2, BATF2, BBOX1, BLTP1, BPIFB1, BTBD19, BTN2A2, C2, C4BPB, CAMK1G, CATSPER3, CBLN1, CCDC8, CCK, CCKAR, CCL25, CCN5, CCNP, CD180, CD248, CDK18, CDR2, CEACAM18, CENPE, CES2, CFB, CFH, CFI, CHRDL2, CIB3, CIDEB, CLDN15, CLDN19, CLDN5, CLEC5A, CMTM5, CNTFR, CNTN6, COBL, COLEC11, COLQ, COXFA4L2, CPVL, CREB3L3, CRIP1, CROCC2, CROT, CSDC2, CSRP1, DAB1, DAO, DBX2, DCST1, DDO, DEPDC7, DGKG, DHRS7C, DIO3, DLX1, DNAAF1, DNAJB7, DSG3, ECEL1, EDARADD, EFHD1, ELFN1, EN2, ENO4, EREG, ERICH4, ERLN, F10, F13B, F2, F7, FAAH, FABP1, FABP2, FAM161B, FBXL22, FBXO17, FCER1A, FETUB, FLRT1, FMO5, FOXC2, FOXQ1, FXYD1, G6PC1, GABRR2, GAL, GALR2, GALT, GAMT, GATA4, GATA5, GCSAML, GDE1, GFAP, GGACT, GHRHR, GHRL, GIMD1, GIP, GK, GKN1, GNB3, GOT1L1, GPC5, GPR88, GPT, HAAO, HAMP, HAP1, HAS3, HCAR2, HEATR4, HEPHL1, HMX2, HNF4G, HOPX, HOXC6, HOXD10, HOXD11, HPDL, HRCT1, HS3ST2, HS3ST4, HTR1D, IGF2BP3, IGSF9B, IL17RE, IL1B, IL27, INKA2, IPMK, IRS4, ISLR, ITGB1BP2, IVL, IYD, JPH2, KCNG1, KCNK12, KEL, KHK, KIAA0319, KIF20B, KIF26A, KLHL31, KLHL41, KLK12, KMO, KNL1, KRT14, KRT36, KRT4, KRT5, KRT6A, KRTDAP, LAMC3, LCAT, LDLRAD2, LEAP2, LENEP, LMOD1, LRRC3, LRRN4, LYNX1, LYPD3, MAB21L3, MAMDC4, MARCO, MBOAT4, MC5R, MEP1A, MFSD2A, MGAM2, MLC1, MLN, MRAP2, MRGPRF, MROH2B, MS4A15, MS4A18, MS4A8, MSI1, MUC5AC, MUSTN1, MYL4, MYO5A, MYRF, MYRFL, NAGS, NCOA7, NDP, NHERF2, NHERF4, NKAIN3, NME4, NNAT, NPAS4, NPB, NPC1L1, NR0B2, NR1D1, NR1I3, NRCAM, NRGN, NTS, NUGGC, OAT, OIT3, ONECUT2, OSR2, OTC, OTOP3, P2RX4, PALM3, PAX2, PCBP4, PCSK5, PCYT2, PDE1B, PDX1, PECR, PGLYRP4, PHF24, PIPOX, PITX2, PIWIL3, PKLR, PLA2G12B, PLA2G2A, PLA2G2E, PLAC8, PLB1, PLEKHG6, PLIN4, PLLP, PM20D1, PON3, POPDC2, PPEF2, PPIP5K2, PPP1R1A, PPP1R3C, PRAP1, PRDM16, PRKG2, PRLR, PRPS2, PRR35, PTGDR, RAB3IL1, RANBP3L, RAX2, RBP2, RBP5, RDH12, RDH5, RFLNA, RGS22, RHOD, RND2, ROGDI, RRAS, S100A3, S100G, SCAI, SCML4, SCT, SCTR, SDR9C7, SEC14L2, SERINC2, SERPINC1, SFTA2, SHD, SHISA4, SHISAL1, SIK1, SIX4, SKOR1, SLC10A4, SLC13A2, SLC13A4, SLC14A1, SLC15A1, SLC19A3, SLC1A2, SLC1A7, SLC24A2, SLC24A3, SLC25A15, SLC26A9, SLC27A4, SLC28A1, SLC28A2, SLC2A2, SLC2A4, SLC30A1, SLC37A2, SLC38A3, SLC39A14, SLC39A5, SLC3A1, SLC51B, SLC52A3, SLC5A12, SLC5A9, SLC67A1, SLC6A19, SMLR1, SMPDL3A, SMTN, SMYD1, SNED1, SNTA1, SOAT2, SORD, SOWAHD, SOX21, SPATA18, ST6GAL1, ST8SIA5, STOX1, SULT1B1, TAAR1, TACR2, TARM1, TBKBP1, TDP2, TECTA, TM4SF5, TM6SF2, TMEM139, TMEM144, TMEM150B, TMEM243, TMEM253, TMEM37, TMEM45B, TMEM82, TMEM86B, TMSB15B, TNFRSF11B, TNNI3, TP63, TREML1, TRIM31, TRPV6, TTC24, TUBAL3, TWIST2, UBXN4, UNC5CL, UNC93A, VIL1, VSIG2, WFIKKN2, XKR7, XKR9, ZAR1, ZBED6, ZBTB20, ZC3H12D, ZFPM1, ZG16, ZNF483, ZNF503, ZNF580, ZNF891
Column: 40104_2024_1072_MOESM2_ESM.xls-表达差异详情表-Unnamed_1

Paper: PMC11373095
